Paper: PMC3658424
Source: Rummagene, which extracts columns of genes from supplementary tables. Genes are given as human symbols even where the study used another organism, and not in the table's order.

Column: ISRN.VS2013-941275.nxml--Unnamed_0
Caption: similarly perturbed including the P13/AKT, KRAS, PTEN WNT-beta catenin pathways and the MAPK cascade (**Table 5**)  Comparative analysis of the role of critical genes and signalling pathways involved in the carcinogenesis of human breast cancer and canine mammary tumorGene sets/signaling pathwaysP13K/AKTKRASPTENWnt*b cateninMAPK cascadeBRCA1BRCA2P53
Genes (5): BRCA1, KRAS, TP53, PTEN, BRCA2
